Source: Rummagene, which extracts columns of genes from supplementary tables. Genes are given as human symbols even where the study used another organism, and not in the table's order.

Genes (8): IL4, IL13, IL7, IL5, IL15, IL2, IL9, IL3
Column: main.nxml--Adaptive_Immunity
Caption: Cytokines that are considered to have pro-inflammatory effects [see **Table 1**]  List of common cytokines and inflammatory markers, grouped by their most common action: pro-inflammatory, anti-inflammatory or action upon cells in the adaptive immune response (Turner et al., 2014)IL-2IL-3IL-4IL-5IL-7IL-9IL-13IL-15

Paper: PMC8633814
